Gene lists read by software from the paper's tables and supplementary files (Rummagene). Names were converted to human gene symbols, whatever the organism studied; row order is not kept.

Genes (10): RET, KRAS, NRG1, MET, BRAF, ERBB2, TGFBR1, ROS1, EGFR, ALK
Column: curroncol-29-00396.nxml--Unnamed_0

Paper: PMC9318743
